Paper: PMC12378483
Gene lists read by software from the paper's tables and supplementary files (Rummagene). Names were converted to human gene symbols, whatever the organism studied; row order is not kept.

Column: Table1.docx-0-Unnamed_0
Genes (6): MRC1, PYGM, IL10, TIMP1, CLEC10A, MAOB
